Source: Rummagene, which extracts columns of genes from supplementary tables. Genes are given as human symbols even where the study used another organism, and not in the table's order.

Genes (2340): A2M, AACS, ABAT, ABCA1, ABCA10, ABCA13, ABCA6, ABCA8, ABCB10, ABCB11, ABCB4, ABCC1, ABCC2, ABCC3, ABCC4, ABCC6, ABCC9, ABCD3, ABCD4, ABCF1, ABCG2, ABHD18, ABI1, ABI3BP, ABL2, ABLIM1, ABLIM3, ABR, ACACA, ACACB, ACAD10, ACAD11, ACAD9, ACADM, ACAP2, ACBD5, ACIN1, ACLY, ACMSD, ACO1, ACOT12, ACOT13, ACOT8, ACOX1, ACOXL, ACP3, ACSF3, ACSM1, ACSS2, ACSS3, ACTG2, ACTR3, ADAM17, ADAM19, ADAM23, ADAM32, ADAM9, ADAMTS14, ADAMTS17, ADAMTS18, ADAMTS6, ADAR, ADCY1, ADCY10, ADCY2, ADCY6, ADCY9, ADD1, ADD3, ADGRB1, ADGRB3, ADGRD1, ADGRF5, ADGRG7, ADGRL2, ADGRV1, ADH4, ADHFE1, AFAP1, AFAP1L2, AFDN, AFF1, AFG3L2, AFM, AFMID, AGBL3, AGMO, AGO2, AGPAT3, AGPS, AGTPBP1, AHCYL2, AKAP1, AKAP13, AKAP8L, AKAP9, AKNA, AKR1D1, ALAS1, ALB, ALDH18A1, ALDH1L1, ALDH1L2, ALDH2, ALG13, ALG9, ALK, ALOX5, ALPK2, ALS2, AMACR, AMFR, AMOT, ANGEL2, ANGPTL4, ANK2, ANK3, ANKH, ANKHD1, ANKHD1-EIF4EBP3, ANKIB1, ANKMY1, ANKRA2, ANKRD11, ANKRD13A, ANKRD17, ANKRD24, ANKRD26, ANKRD28, ANKRD36, ANKRD42, ANKRD44, ANKRD45, ANKS1A, ANKS6, ANLN, ANO1, ANO2, ANO3, ANO5, ANOS1, ANP32E, ANTXR1, ANXA1, ANXA3, ANXA4, ANXA6, ANXA9, AOPEP, AOX1, AP2A2, AP2B1, AP4E1, APBB1IP, APLF, APLP2, APOH, APOO, APOOL, APTX, ARAP2, AREL1, ARFGEF1, ARFGEF2, ARHGAP10, ARHGAP12, ARHGAP24, ARHGAP26, ARHGAP27, ARHGAP28, ARHGAP29, ARHGAP4, ARHGAP6, ARHGEF10, ARHGEF10L, ARHGEF12, ARHGEF18, ARHGEF26, ARHGEF28, ARHGEF38, ARHGEF7, ARID4A, ARL5A, ARMC2, ARMC8, ARMH3, ARNT, ARRDC4, ARSB, ARSG, ART3, ASAP1, ASAP2, ASCC1, ASCC3, ASH1L, ASH2L, ASPA, ASPH, ASTN1, ASTN2, ASXL2, ATAD1, ATAD2B, ATF6, ATF6B, ATF7, ATG13, ATG2B, ATG4C, ATL1, ATM, ATP10A, ATP10B, ATP10D, ATP11A, ATP11B, ATP13A4, ATP2A2, ATP2B4, ATP2C1, ATP6V0A2, ATP6V1E1, ATP6V1H, ATP7B, ATP8A2, ATP8B4, ATR, ATRX, ATXN2, ATXN7L1, AUTS2, AVEN, AVL9, AXDND1, B3GLCT, B4GALT6, BACE2, BAG6, BANK1, BARD1, BAZ1B, BBS7, BCAS3, BCCIP, BCKDHB, BCL11B, BCL2L11, BCL2L13, BCL2L14, BCL6, BCO2, BDP1, BEND7, BICC1, BICD1, BIN1, BIN2, BIRC6, BLNK, BLTP1, BLTP2, BMAL2, BMPER, BPTF, BRCA1, BRD10, BRF1, BRIP1, BROX, BRPF3, BRWD1, BRWD3, BSN, BTBD2, C10orf90, C1RL, C1S, C1orf116, C2, C21orf91, C2CD2L, C2CD3, C2CD5, C3, C3orf52, C5, C6, C6orf89, C7, C8A, C8orf44-SGK3, C9, CA5A, CAAP1, CACHD1, CACNA1A, CACNA1B, CACNA1C, CACNA1D, CACNA1E, CACNA2D1, CACNB2, CADPS2, CALCOCO2, CALU, CAMK1D, CAMK2D, CAMSAP1, CAMSAP2, CAP2, CAPN1, CAPN7, CAPN8, CAPRIN2, CARD8, CARF, CARMIL1, CASD1, CASP8AP2, CASP9, CAST, CAT, CATSPERB, CATSPERE, CATSPERT, CBFA2T2, CBFB, CBLB, CC2D2A, CCAR1, CCDC102A, CCDC14, CCDC141, CCDC149, CCDC150, CCDC159, CCDC171, CCDC175, CCDC50, CCDC57, CCDC60, CCDC69, CCDC7, CCDC9, CCDC93, CCHCR1, CCL28, CCNB3, CCT3, CCT4, CCT6B, CD226, CD244, CD2AP, CD36, CDC14A, CDC25C, CDC42, CDC42BPA, CDH1, CDH18, CDH19, CDH5, CDK10, CDK11B, CDK14, CDK19, CDK5RAP1, CDK5RAP2, CDKAL1, CDKL3, CDS1, CELF5, CEMIP2, CENPQ, CENPT, CEP112, CEP120, CEP128, CEP162, CEP192, CEP250, CEP295, CEP350, CEP44, CEP63, CEP72, CERK, CERT1, CFAP44, CFAP54, CFAP61, CFAP70, CFAP74, CFH, CFI, CFLAR, CFTR, CGAS, CGNL1, CHAF1A, CHAF1B, CHD1, CHD1L, CHD2, CHD4, CHD6, CHD8, CHD9, CHID1, CHKA, CHM, CHN1, CIITA, CILK1, CIT, CKAP5, CLASP1, CLASP2, CLCN3, CLEC10A, CLEC16A, CLIC5, CLINT1, CLIP1, CLIP2, CLIP4, CLK2, CLK3, CLN3, CLOCK, CLSTN2, CLSTN3, CLTC, CLTCL1, CMAS, CMIP, CMYA5, CNGA1, CNKSR2, CNN1, CNOT1, CNOT10, CNOT2, CNTD1, CNTLN, CNTN1, CNTNAP4, COBL, COBLL1, COG3, COG4, COG5, COG7, COL12A1, COL14A1, COL15A1, COL1A2, COL21A1, COL22A1, COL3A1, COL4A3, COLEC12, COLGALT2, COPA, CORIN, COX4I1, CP, CPD, CPEB1, CPEB3, CPED1, CPLANE1, CPS1, CPSF2, CPSF7, CPVL, CRACDL, CRACR2A, CREB3L2, CRELD1, CRLF1, CRLF3, CRTC2, CRTC3, CRY1, CRYBG3, CRYL1, CSE1L, CSGALNACT1, CSMD1, CSNK1A1, CSNK1G3, CSNK2A2, CSPP1, CTDP1, CTH, CTNNA3, CTNNAL1, CTNND2, CTPS2, CTR9, CUBN, CUL1, CUL4A, CUL9, CUX2, CWH43, CXCL17, CYB5R4, CYBB, CYFIP2, CYLD, CYP2C18, CYP2C19, CYP2C8, CYP2J2, CYP39A1, CYP4V2, CYTH3, DAB1, DAPK1, DARS1, DARS2, DCAF1, DCBLD1, DCUN1D4, DDHD1, DDHD2, DDI2, DDX19B, DDX46, DDX5, DDX60L, DENND1B, DENND2A, DENND2B, DENND2C, DENND3, DENND4A, DENND4C, DENND5B, DENND6A, DEPDC5, DGKB, DGKG, DGKH, DGKI, DHDDS, DHRS12, DHTKD1, DHX15, DHX16, DHX32, DHX36, DHX37, DHX8, DIAPH1, DICER1, DIDO1, DIP2A, DIP2B, DIP2C, DIS3L, DISC1, DLAT, DLG1, DLG2, DLG5, DLGAP2, DMBT1, DMD, DMGDH, DMXL1, DNA2, DNAH11, DNAH14, DNAH3, DNAH7, DNAI3, DNAI4, DNAJA4, DNAJC10, DNAJC16, DNAJC3, DNAJC6, DNMBP, DNMT1, DNMT3A, DOCK1, DOCK11, DOCK2, DOCK3, DOCK4, DOCK5, DOCK6, DOCK7, DOCK8, DOCK9, DOP1A, DOP1B, DOT1L, DPF3, DPH5, DPP10, DPP4, DPP8, DPYD, DPYS, DROSHA, DSG2, DSP, DST, DTNA, DUSP16, DUSP22, DYM, DYNC1H1, DYNC2H1, DYRK4, DYSF, DZIP3, EAF2, ECE1, ECPAS, ECT2, EDEM2, EDEM3, EDNRA, EEA1, EED, EEF2, EEIG2, EEPD1, EFCAB13, EFCAB14, EFCAB6, EGF, EGFLAM, EHBP1, EHHADH, EIF2AK2, EIF2AK4, EIF3A, EIF3M, EIF4G1, EIF4G2, EIF4G3, EIF5B, ELAPOR2, ELAVL1, ELF1, ELF4, ELK4, ELMO1, ELMOD3, ELN, ELOA, ELP1, ELP3, EMC7, EML2, EML4, EML5, EML6, EMSY, ENAH, ENOSF1, ENOX1, ENOX2, ENPEP, ENPP1, ENPP2, ENPP3, ENTPD1, ENTPD4, ENTPD5, EOGT, EP300, EP400, EPAS1, EPB41, EPB41L2, EPB41L3, EPB41L4B, EPG5, EPHA4, EPHA5, EPHX2, EPN2, EPRS1, EPS15, EPS15L1, EPSTI1, ERAP1, ERBB2, ERBIN, ERC1, ERCC6, ERICH1, ERLIN1, ERMP1, ERN1, ERN2, ERO1B, ESR1, ESRP1, ESRRG, ESYT2, ETFA, ETNPPL, ETV1, EVI5, EXOC1, EXOC2, EXOC5, EXOC6B, EXT2, EXTL1, EXTL3, EYA1, EYA4, EZH1, F11, F13A1, F2, F5, FAAP24, FAM114A1, FAM120A, FAM120B, FAM135A, FAM135B, FAM13A, FAM13B, FAM13C, FAM184B, FAM193A, FAM221A, FAM228B, FAM76A, FAN1, FANCM, FANK1, FAP, FARP1, FARP2, FARSB, FAXDC2, FBLN1, FBLN2, FBN1, FBRSL1, FBXW12, FBXW2, FBXW7, FCGBP, FCHO1, FER, FERMT2, FEZ1, FGD4, FGD5, FGD6, FGFR2, FGL1, FHIP1A, FHL2, FHOD3, FIG4, FILIP1, FILIP1L, FIP1L1, FKBP15, FKBP5, FLOT1, FLOT2, FLT1, FMN1, FMN2, FMNL2, FMNL3, FMO5, FN1, FNBP1, FNBP1L, FNBP4, FNDC3A, FNDC3B, FNIP1, FNIP2, FOCAD, FOXJ3, FOXK2, FOXP1, FPGS, FPGT-TNNI3K, FREM1, FRK, FRY, FRYL, FSD1L, FSD2, FUCA1, FUS, FXN, FYB1, FYTTD1, GAB1, GAB2, GAB3, GAK, GALK2, GALNT7, GANC, GAPVD1, GARIN1A, GARNL3, GAS2, GAS7, GATB, GATM, GBA3, GBE1, GBF1, GBP7, GC, GCC2, GCN1, GCNT3, GDA, GDAP1, GEMIN2, GFM2, GFRA2, GFRA3, GGA2, GGNBP2, GHDC, GHR, GIGYF2, GIT1, GK5, GLB1, GLG1, GLO1, GLS2, GMDS, GMEB1, GMPS, GNA14, GNAI3, GNB1L, GOLGA4, GOLGB1, GOLIM4, GON4L, GPAM, GPATCH1, GPATCH2, GPBP1L1, GPC6, GPLD1, GPR107, GPR155, GRAMD1B, GRAMD2B, GRAMD4, GREB1L, GRHL2, GRIK2, GRIN1, GRIN2A, GRIPAP1, GRK3, GRK5, GRN, GSAP, GSDMC, GSN, GSR, GSTCD, GTF2H1, GUCY1A1, GUCY1B1, GUCY2C, GUF1, GYS2, HABP4, HACE1, HACL1, HAL, HAUS8, HBP1, HCLS1, HDAC4, HDDC2, HDLBP, HEATR4, HEATR5A, HEATR5B, HECTD1, HECTD2, HECTD4, HECW2, HELQ, HELZ, HERC1, HERC2, HERC6, HEXA, HEXB, HGD, HHIP, HIF3A, HIP1, HIPK2, HK1, HMCN1, HMGCS2, HNRNPA2B1, HNRNPH1, HNRNPLL, HOOK3, HPD, HPS3, HPS5, HRG, HSCB, HSD17B4, HSF2BP, HSP90B1, HSPA4, HSPA4L, HSPG2, HTR4, HTT, HUWE1, HYDIN, IARS1, IBTK, ICE1, IFFO2, IFRD1, IFT172, IFT38, IFT54, IGF1R, IGF2R, IGSF1, IKBKB, IKZF1, IKZF2, IL10RA, IL15RA, IL17RA, IL17RB, IL18R1, IL1R2, IL27, IL33, IL34, IL36R, IL6R, IL6ST, IMMT, INO80, INPP4A, INPP4B, INPP5A, INPP5D, INPP5F, INPP5K, INSC, INSR, INTS1, INTS14, INTS2, INTS7, INTS8, INTS9, IP6K1, IPPK, IQGAP1, IQGAP2, IRAK2, IRAK3, IRF6, ISM1, ISY1-RAB43, ITCH, ITFG1, ITFG2, ITGA1, ITGA11, ITGA6, ITGA7, ITGA8, ITGA9, ITGAE, ITGAL, ITGAV, ITGAX, ITGB5, ITGB6, ITGBL1, ITIH2, ITIH5, ITK, ITPK1, ITPR1, ITPR2, ITPR3, ITSN1, ITSN2, IWS1, JADE1, JAK2, JAKMIP1, JAKMIP3, JAML, JAZF1, JMJD1C, JMJD6, JPH2, KANK1, KANSL1, KAT6A, KATNIP, KCNC3, KCNH8, KCNMA1, KCNQ1, KCNQ5, KDM1A, KDM1B, KDM2A, KDM3B, KDM4B, KDM4C, KDM5A, KDM5B, KDR, KDSR, KIAA0319L, KIAA0753, KIAA1217, KIAA1549, KIAA1671, KIAA1755, KIF13A, KIF13B, KIF17, KIF1B, KIF21A, KIF2A, KIF3B, KIF5B, KIF6, KIFBP, KIFC1, KIRREL1, KL, KLB, KLC1, KLC4, KLF11, KLHL20, KLHL25, KLHL3, KLRC4-KLRK1, KLRK1, KMT2C, KMT2E, KMT5A, KNG1, KPNA3, KPNA5, KRABD3, KSR1, KTN1, KY, KYAT3, L3MBTL3, LAMA2, LAMA4, LAMA5, LAMB1, LAMC1, LAMP3, LANCL2, LARP1B, LARS2, LATS1, LDB3, LDLR, LEKR1, LEMD3, LETMD1, LIFR, LIMA1, LIMCH1, LIMD1, LIN54, LIPC, LIPF, LIPH, LLGL2, LMAN1, LMBRD1, LMBRD2, LMCD1, LMF1, LMNTD1, LMO7, LNPEP, LNPK, LNX2, LONP2, LOX, LPA, LPCAT1, LPIN1, LPIN2, LPP, LRBA, LRIG3, LRP12, LRP1B, LRP2, LRP5, LRP6, LRRC1, LRRC28, LRRC39, LRRC7, LRRCC1, LRRFIP1, LRRK2, LSP1, LTBP1, LTBP4, LTV1, LUC7L2, LUC7L3, LYRM1, LYST, M1AP, MACF1, MAD1L1, MADCAM1, MAEA, MAG, MAGI1, MAGI2, MAGI3, MALT1, MAMDC2, MAMLD1, MAN1A1, MAOA, MAOB, MAP3K13, MAP3K4, MAP3K5, MAP4, MAP4K1, MAP4K4, MAP7, MAPT, MARF1, MARK2, MARK3, MASP1, MASP2, MAST2, MAST3, MAST4, MAT1A, MBD5, MBOAT1, MBTD1, MBTPS1, MCF2L2, MCM3AP, MCM8, MCPH1, MCTP2, MDN1, MECOM, MED12L, MED13, MED14, MEF2A, MEF2C, MELK, MELTF, MERTK, METTL25, MFAP1, MFN1, MGA, MGAT4A, MGAT5, MIB1, MICAL2, MIDEAS, MIER1, MINDY2, MINDY3, MIPEP, MIS18BP1, MITF, MKLN1, MKNK1, MLIP, MLKL, MLLT10, MLPH, MLXIPL, MMD2, MME, MOB1A, MOBP, MON2, MPDZ, MPP7, MRNIP, MROH8, MROH9, MSH3, MSMB, MSRB3, MTA3, MTCL1, MTDH, MTHFD1L, MTHFR, MTHFSD, MTIF2, MTMR1, MTMR10, MTMR12, MTMR14, MTR, MTREX, MTRR, MTUS1, MUC16, MUC4, MUS81, MX1, MYCBP2, MYH11, MYH14, MYLK, MYLK3, MYO10, MYO15B, MYO18B, MYO1B, MYO1E, MYO1F, MYO5A, MYO5B, MYO5C, MYO7A, MYO9A, MYO9B, MYOF, MYOM1, MYOM2, MYOM3, MYPN, MYSM1, MYZAP, NAA25, NAA35, NAALADL2, NAB1, NAE1, NALCN, NAPB, NAV1, NAV2, NBAS, NBEA, NBEAL1, NBN, NBPF10, NCAPH, NCK1, NCK2, NCKAP1L, NCKAP5, NCOA2, NCOR1, NCOR2, NDC1, NDFIP1, NDUFS1, NEBL, NEDD4L, NEK1, NEK11, NEK4, NEK7, NEK9, NELFB, NEMF, NEXN, NF1, NFAT5, NFATC2, NFATC3, NFIA, NFIB, NFKB1, NFKBIZ, NFX1, NFXL1, NFYC, NGEF, NGLY1, NHLRC2, NIBAN1, NID1, NID2, NIN, NIPAL2, NIPSNAP2, NLGN4Y, NLK, NLRP2, NMI, NMT2, NNT, NOD2, NOL10, NOP58, NOX1, NOX4, NPEPL1, NPEPPS, NPHP3, NPNT, NPR3, NR1H4, NR1I3, NR3C1, NR5A2, NRAP, NRDC, NRDE2, NRF1, NRIP3, NRK, NRP1, NRP2, NRXN1, NRXN3, NSD1, NSD2, NSMCE4A, NSMF, NSUN6, NT5C2, NT5DC3, NTHL1, NUBPL, NUCB1, NUCB2, NUMB, NUP133, NUP160, NUP188, NUP205, NUP210L, NUP214, NUP98, NVL, NXF1, NXPE4, OAS1, OASL, OBSCN, OCA2, OCIAD1, OCLN, OCRL, ODAD2, OFD1, OGA, OGFOD3, OGT, OLFML2A, OPHN1, OPTN, ORC4, OS9, OSBPL1A, OSBPL3, OSBPL9, OSMR, OTOGL, OTUD5, OTUD7B, OXR1, OXSR1, P2RX4, P2RX7, P4HA2, PACSIN1, PAFAH1B1, PAH, PAK1, PALLD, PALM2AKAP2, PALS1, PAM, PAPLN, PAPOLA, PAPOLG, PAPSS1, PAPSS2, PARD3, PARM1, PARN, PARP14, PARP15, PARP4, PARP6, PARVA, PATJ, PAXBP1, PAXIP1, PBLD, PBRM1, PCCA, PCGF5, PCLO, PCM1, PCMT1, PCNT, PCSK6, PDCD4, PDE1C, PDE3A, PDE5A, PDE8A, PDE8B, PDGFRA, PDHB, PDIA5, PDIA6, PDK1, PDK4, PDLIM5, PDS5B, PDZD2, PECR, PER3, PFKFB2, PFKP, PHACTR2, PHACTR4, PHC3, PHF14, PHF2, PHF20, PHF20L1, PHF21A, PHF21B, PHF3, PHIP, PHKA2, PHKB, PHLDB2, PHLDB3, PHLPP1, PHRF1, PHTF1, PHYH, PHYHD1, PHYKPL, PI4KB, PIBF1, PID1, PIEZO1, PIEZO2, PIGG, PIGN, PIK3AP1, PIK3C2A, PIK3C2G, PIK3C3, PIK3CB, PIK3CG, PIK3R3, PIKFYVE, PIP4K2A, PIP5K1B, PIP5K1C, PIPOX, PITHD1, PITPNA, PITRM1, PIWIL2, PIWIL4, PKHD1, PKHD1L1, PKN1, PKNOX2, PKP2, PKP4, PLA2G4A, PLA2G4C, PLA2R1, PLCB1, PLCB4, PLCD3, PLCE1, PLCG2, PLD1, PLEKHA4, PLEKHA5, PLEKHG1, PLEKHH2, PLEKHM3, PLG, PLIN2, PLS1, PLXDC2, PNISR, PNPT1, POF1B, POGLUT1, POGLUT3, POLR1B, POLR1H, POLR2A, POLR3B, POP1, POPDC2, POT1, POU2AF1, PPARA, PPARG, PPARGC1A, PPARGC1B, PPCDC, PPDPF, PPFIBP1, PPFIBP2, PPL, PPM1H, PPM1K, PPP1R10, PPP1R16B, PPP1R21, PPP1R7, PPP2R5A, PPP4R1, PPP6R3, PPTC7, PRC1, PRDM2, PRDM5, PRDM6, PREX1, PREX2, PRIMPOL, PRKAG2, PRKAR1A, PRKCB, PRKCD, PRKCH, PRKCZ, PRKD2, PRKDC, PRKG1, PRKRA, PRMT2, PRMT3, PRMT9, PRPF6, PRPSAP2, PRR12, PRR14L, PRR5-ARHGAP8, PRRC1, PRRC2A, PRRC2C, PRUNE2, PSD3, PSD4, PSKH1, PSMA2, PSMA5, PSMD3, PSME4, PSORS1C1, PTBP2, PTBP3, PTER, PTGR1, PTK2, PTK7, PTPN14, PTPN18, PTPN22, PTPN3, PTPRB, PTPRD, PTPRG, PTPRJ, PTPRM, PTPRQ, PTPRS, PTPRU, PXDNL, PXYLP1, PZP, QTGAL, R3HCC1L, R3HDM1, R3HDM2, RAB27A, RAB27B, RAB38, RAB3GAP1, RAB3GAP2, RAB3IP, RABEP1, RABGAP1, RABGAP1L, RACGAP1, RAD50, RALBP1, RALGAPA2, RALGAPB, RALGPS2, RANBP3, RAP1GAP2, RAP1GDS1, RAPGEF1, RAPGEF4, RAPGEF5, RAPGEF6, RASA3, RASGRF2, RASGRP3, RAVER2, RBL2, RBM20, RBM23, RBM26, RBM27, RBM28, RBM5, RBM6, RBPMS2, RC3H2, RCBTB1, RCOR3, RECQL5, REEP3, RELN, REPS1, REPS2, REV1, RFC4, RFWD3, RFX2, RGL1, RHBDD1, RHBDL2, RHOD, RHOT1, RHPN2, RICTOR, RIGI, RILPL2, RIMS2, RIN2, RIN3, RIOK1, RIPK1, RMDN2, RMND1, RNF10, RNF111, RNF115, RNF144B, RNF149, RNF19A, RNF213, RNF216, RNF31, RNF8, RNGTT, RNPC3, ROCK1, ROCK2, ROR1, RP2, RPH3AL, RPRD1A, RPS6KA3, RPS6KA4, RPTOR, RPUSD3, RRBP1, RREB1, RRP1B, RSPH3, RSPO2, RSRP1, RSU1, RTCA, RTF1, RTTN, RUFY1, RUFY3, RUNX1, RUVBL1, RYR2, RYR3, SACK1B, SAFB, SAMD4A, SANBR, SAP130, SASH1, SATB1, SBF2, SBNO1, SCAPER, SCFD1, SCLT1, SCML4, SCN7A, SCNN1A, SCO1, SCP2, SCUBE2, SCYL3, SDCCAG8, SEC14L2, SEC16B, SEC23A, SEC24A, SEC24B, SEC31A, SEC63, SECISBP2L, SEL1L3, SEMA4G, SENP6, SENP7, SERGEF, SERINC5, SERPINA1, SERPINA4, SERPINB1, SERPINB9, SERPINC1, SESN2, SESTD1, SETBP1, SETD1B, SETD2, SETD3, SETD7, SETDB2, SETX, SF3B1, SFMBT2, SFTPB, SGCA, SGCD, SGIP1, SGMS2, SGPL1, SH2D4A, SH3D19, SH3KBP1, SH3RF1, SHANK2, SHANK3, SHB, SHC2, SHC4, SHMT1, SHOC1, SHPRH, SHROOM2, SHROOM3, SHROOM4, SIK3, SIL1, SIMC1, SIPA1, SIPA1L2, SIPA1L3, SKAP1, SKAP2, SLA2, SLAIN2, SLC10A1, SLC12A2, SLC12A4, SLC12A7, SLC12A8, SLC14A1, SLC15A1, SLC15A2, SLC16A12, SLC16A9, SLC17A3, SLC17A5, SLC1A1, SLC1A4, SLC20A1, SLC20A2, SLC22A10, SLC22A25, SLC23A2, SLC25A11, SLC25A13, SLC25A30, SLC26A3, SLC26A8, SLC27A4, SLC2A9, SLC35D2, SLC37A3, SLC38A1, SLC38A10, SLC38A12, SLC38A6, SLC38A9, SLC39A10, SLC39A8, SLC40A1, SLC41A2, SLC43A3, SLC46A2, SLC46A3, SLC47A2, SLC4A10, SLC4A1AP, SLC4A4, SLC6A13, SLC6A6, SLC71A1, SLC71A2, SLC7A8, SLC8A1, SLC8A3, SLCO1A2, SLCO1B1, SLCO2A1, SLCO2B1, SLCO4A1, SLFN12L, SLIT2, SLMAP, SLTM, SLX4, SMARCA1, SMARCAD1, SMARCAL1, SMARCC1, SMCHD1, SMG1, SMG5, SMG7, SMIM14, SMOC2, SMTN, SNAPC3, SND1, SNRPN, SNTA1, SNTB2, SNTG1, SNUPN, SNX1, SNX13, SNX14, SNX29, SNX30, SNX8, SOAT1, SOBP, SORBS1, SORBS2, SORCS3, SOX5, SP100, SP140, SP140L, SPAG16, SPART, SPAST, SPATA6, SPATS2L, SPECC1L, SPEF2, SPEG, SPG11, SPG7, SPI1, SPICE1, SPIDR, SPOP, SPRED2, SPTAN1, SPTBN1, SQOR, SRBD1, SRRM1, SRSF11, SRSF2, SSH2, SSR1, ST18, ST3GAL3, ST3GAL6, ST7L, ST8SIA5, STAB1, STAB2, STAC2, STAG1, STARD9, STAT2, STAT3, STAT4, STAU2, STIM2, STK10, STK17A, STK24, STK3, STK31, STK38, STK40, STOM, STON1, STPG4, STRN, STX12, STX2, STX3, STXBP1, STXBP3, STXBP4, STXBP5, SUCLA2, SUCLG1, SUCLG2, SUCO, SUGCT, SUMF2, SUN1, SUSD1, SV2B, SVEP1, SVIL, SVOP, SWAP70, SWT1, SYAP1, SYK, SYNE1, SYNE2, SYNRG, SYTL2, TACC1, TACC2, TADA2A, TAF15, TAF1B, TAF1D, TAF2, TAF3, TAF4B, TALDO1, TANC1, TANGO6, TAOK1, TAOK2, TAOK3, TARBP1, TASOR, TASOR2, TATDN3, TAX1BP1, TBC1D1, TBC1D16, TBC1D22A, TBC1D2B, TBC1D32, TBC1D4, TBC1D5, TBC1D8B, TBC1D9B, TBCD, TBL2, TBPL1, TBX19, TBX20, TBX5, TCEA3, TCF25, TCF7L2, TCP11L2, TDP2, TDRD7, TEAD1, TECRL, TEK, TELO2, TENT2, TENT4A, TERB2, TESK2, TESPA1, TET3, TF, TFAP4, TFCP2, TFDP2, TFEC, TFPI, TFR2, TFRC, TGFB1, TGFBR2, TGFBR3, THADA, THBS4, THOC1, THOC7, THRAP3, THSD4, THUMPD2, TIAM1, TIAM2, TIMD4, TIMM8B, TINAG, TJP1, TJP2, TJP3, TLK1, TLL1, TLR3, TLR5, TM9SF3, TMC5, TMCO4, TMEM131L, TMEM144, TMEM161A, TMEM184B, TMEM232, TMEM245, TMEM50B, TMEM63A, TMEM71, TMEM87B, TMPRSS2, TMPRSS6, TNFAIP3, TNFRSF19, TNNT1, TNRC18, TNRC6A, TNRC6B, TNRC6C, TNS1, TNS3, TNS4, TOM1L1, TOPBP1, TOR3A, TP53BP1, TPM1, TPM2, TPO, TPPP, TPR, TPRG1, TRA2A, TRAF2, TRAF5, TRAFD1, TRAK1, TRAK2, TRANK1, TRAP1, TRAPPC10, TRAPPC12, TRDN, TRIM25, TRIM33, TRIM38, TRIM4, TRIM55, TRIM66, TRIM8, TRIM9, TRIOBP, TRIP12, TRIP4, TRIQK, TRMO, TRNT1, TRPA1, TRPC1, TRPV4, TRRAP, TSC2, TSLIG1, TSPAN7, TTBK2, TTC17, TTC23, TTC38, TTC6, TTC7A, TTC7B, TTI2, TTLL12, TTLL5, TTLL7, TTN, TUB, TUBB6, TUBGCP3, TUBGCP4, TUBGCP5, TUT4, TXNDC16, TXNDC5, TXNIP, TXNRD1, TXNRD3, UBA5, UBAP2, UBE2Z, UBE3A, UBE3C, UBE3D, UBE4A, UBE4B, UBN2, UBP1, UBQLN1, UBR1, UBR2, UBR3, UBR5, UBR7, UEVLD, UGCG, UGDH, UGGT1, UGGT2, UGT8, UIMC1, UMPS, UNC13B, UNC80, UNKL, UPB1, UPF2, UPF3B, USHBP1, USO1, USP1, USP11, USP13, USP14, USP20, USP24, USP25, USP30, USP32, USP33, USP34, USP37, USP39, USP40, USP45, USP47, USP50, USP53, USP54, UTP20, UTP4, UTP6, UTRN, UTY, UVRAG, UVSSA, UXS1, VAPB, VAV3, VIPR1, VIRMA, VPS13A, VPS13B, VPS13C, VPS13D, VPS26B, VPS28, VPS35L, VPS36, VPS50, VPS53, VPS54, VPS72, VPS8, VRK3, VSIG10, VWA8, VWF, WAC, WAPL, WASF1, WASHC4, WASHC5, WBP2NL, WBP4, WDFY3, WDFY4, WDR20, WDR27, WDR3, WDR37, WDR43, WDR44, WDR47, WDR49, WDR59, WDR72, WDR90, WHAMM, WIPF2, WIPF3, WIPI1, WLS, WNK1, WRN, WSCD2, XAF1, XKR9, XPNPEP1, XPNPEP3, XPO5, XRCC4, XRN1, XRRA1, YEATS2, YLPM1, YTHDC1, ZBTB16, ZBTB20, ZBTB35, ZC3H13, ZC3H14, ZC3H18, ZC3H3, ZC3H4, ZC3H7A, ZC3H7B, ZC3HAV1, ZC3HC1, ZCCHC2, ZCCHC4, ZDHHC4, ZDHHC5, ZEB2, ZER1, ZFAND3, ZFAND4, ZFC3H1, ZFP57, ZFPM2, ZFYVE9, ZGRF1, ZMYM2, ZMYM4, ZMYM6, ZMYND8, ZNF106, ZNF143, ZNF184, ZNF207, ZNF236, ZNF276, ZNF280D, ZNF302, ZNF335, ZNF346, ZNF395, ZNF398, ZNF410, ZNF418, ZNF423, ZNF438, ZNF462, ZNF512, ZNF516, ZNF521, ZNF532, ZNF562, ZNF577, ZNF592, ZNF607, ZNF608, ZNF609, ZNF638, ZNF727, ZNF782, ZNF790, ZNF827, ZNF84, ZNFX1, ZNHIT6, ZRANB3, ZSWIM6, ZW10, ZZEF1, ZZZ3
Column: ncomms11215-s2.xlsx-Sheet2_novel_circRNAs-Gene_symbol
Caption: Supplementary Data 1The identified and novel circRNAs in this study

Paper: PMC4823868
